Paper: PMC5789311
Gene lists read by software from the paper's tables and supplementary files (Rummagene). Names were converted to human gene symbols, whatever the organism studied; row order is not kept.

Column: antioxidants-07-00001.nxml--Gene_Symbol_bioDBnet
Caption: be modified in the context of Parkinson’s disease, which correspond to 22 different proteins (**Table 2**)  List of mitochondrial-shaping proteins found to be modified in Parkinson’s diseaseAPOO, FAM121B, MIC23, MIC26, My025, UNQ1866/PRO4302ATP5A1, ATP5A, ATP5AL2, ATPMATP5B, ATPMB, ATPSBATP5HATP5ISAMM50, SAM50, CGI-51, TRG3COX4I1, COX4COX5ACOX6CCOX7CMFN2, CPRP1, KIAA0214DNM1LIMMTMT-CO1PHBPHB2SH3GLB2SLC25A13UQCRB, UQBPUQCRFS1UQCRHVAT1
Genes (15): ATP5ME, ATP5PD, COX5A, COX6C, COX7C, DNM1L, IMMT, MT-CO1, PHB1, PHB2, SH3GLB2, SLC25A13, UQCRFS1, UQCRH, VAT1
